Paper: PMC13507597 (part 2 of 2)
Gene lists read by software from the paper's tables and supplementary files (Rummagene). Names were converted to human gene symbols, whatever the organism studied; row order is not kept.

Column: ART-78-1837-s003.xlsx-Supplementary_Data_1-Gene_Symbol
Genes (2380): PAQR3 CYB5B UBE2J1 DHFR TLR4 PPIC PTPN13 NRM PARP12 CD4 HTRA3 PHLDA2 KLHL9 RASGEF1A DUSP6 PXDNL CADM1 PITX1 ELN ABRAXAS1 ENPP1 DRC3 FOXK2 PCDHGA11 KLF7 DUSP19 DNMBP GPM6B CAMLG RMDN1 DOK1 TNFRSF10D CDH23 SELENOT HOXA10 TTC33 DISC1 NAA20 SYT11 TUB NYAP1 ZDHHC6 GOLGA6L4 PIP5K1A IRX6 TRIM66 ADCY1 FTSJ1 ADAM15 ABRACL NRCAM EML2 TGFBR2 SLC9A7 PCDHGA3 PGR MAP6 KHNYN MYBPH EIF2B2 ARMH4 GPC6 KIZ PGGHG ASF1A TENM2 OAS3 CCDC191 GMPS RMDN2 CTSB FBXL16 NECTIN3 SGK1 ENGASE QDPR ANKRD13B RAB27A CCKAR PGM2L1 ABCC3 ACTR8 SCUBE1 SMC4 LDLRAD4 SPAST GNL3 EFL1 PARD6G TMEM54 ADM2 NMT2 CUL4B ETFA OLA1 AGPAT3 SLC1A1 PDCD4 FBXL14 XYLT2 GMPR2 FLRT2 MFSD6 ALDH3A1 ARL13B GHR RBBP8 UVSSA KDELR1 PGM1 DNAL1 VIT DFFA SYNE3 SERINC2 FGD4 NSMCE4A TWIST1 COL21A1 TESK2 OAS2 ZNF503 GLMP FAM241A USP18 GRAMD1B PTGS1 DIABLO CPSF2 UFM1 RPS25 IRF1 MROH7 TMEM154 DGKI PABPC4 FAXDC2 THOP1 SAMD5 SNAPC3 TMEM158 TFAM ATP13A1 TUSC1 FAM89B NOD1 XPNPEP2 MLXIP HSDL2 BAIAP2L1 STPG1 ARC TMEM220 ZNF583 S100A10 PDE3A PRAF2 IFIT3 ANKRD33B ACBD5 RALGAPA1 BDH1 ABCC2 JMJD4 ID3 SENP5 GPC1 SMPD3 EIF3E DAPK2 CSNK2A2 IKBIP OCIAD2 BTBD2 PIP5K1C DNER SLC16A4 CRIP2 ZBTB46 CAPN2 MLLT11 ACTC1 MRPL38 SCARF2 ERI1 PTAR1 HEG1 MRAP2 CDC42SE1 CENPV RP2 ARF5 RPS21 SIAH1 ABCA9 SPON1 RASSF9 TRO ARV1 SLC25A28 ZBTB42 SYTL2 HKDC1 ABCA8 MYO5A FAT1 CHI3L1 FKBP9 DENND2D TXNDC12 FOLR3 PSAT1 ENOX1 TLNRD1 HMGN4 PCDHB7 SLC25A11 CLDN4 P2RX7 SUN2 PSG1 ITGB8 SGMS2 SLC25A43 ATP6V1C1 F2R SOCS3 OGN MESD MINPP1 AQP3 FKTN SLC19A3 TXLNG IRAK3 UBE2E1 ZC3H12C IGIP SLC8B1 NCAPD2 R3HDM1 TXN SLC17A9 UNC5CL SLK GAS2L3 PSKH1 CCDC69 RNF20 SLC13A3 ZNF746 ARHGAP20 ATPAF1 VGLL3 SYDE2 GBP2 TRIM37 TCF7 YIPF2 SLC2A4RG SLC7A14 STAP2 TOP6BL SEMA4F DDI2 COL1A1 CELF2 PLEKHF2 CPT1C PM20D2 VPS54 ITGBL1 OCIAD1 ALPL CPSF1 ARHGEF3 NRIP3 BIVM SHANK2 HACD4 TMEM198 NAGA TGFBR3 YPEL2 RPIA ZNF516 PDGFA SATB2 FSD1L MLLT3 TOMM22 TNFRSF9 ZNF844 TMEM144 LMO2 SLC41A2 HELZ TLE1 ARHGAP27 TMEM176B FRAS1 HMGB2 LSM14A GPC4 TRIM2 ANOS1 UGGT1 LAMC1 NFATC3 AXIN2 GAB1 FNDC10 SIK2 DET1 ERAP1 DCUN1D1 PLCL1 SPOPL MYO10 VSIG10L SERPINB9 TMEM204 ARMH3 CHRNB2 LONRF1 RUSF1 ITGA10 GNE NDUFA5 C3 RFWD3 SLC16A2 DDB2 IL6R ITPK1 CCDC92 SCD VDAC1 AFAP1L1 B4GALT1 ZNF440 SERPINE2 CRISPLD2 SYPL1 SMARCC1 CEP15 HAGHL MTFMT RAB13 HMGA2 FAM13B AKAP12 PWWP2B MBTPS2 HMGA1 NOVA1 COXFA4L2 GASK1B ORC2 PCBD2 NKAIN1 DPP8 ZDHHC18 SAMD9L PURB PLTP MZT1 IRS1 DNAJC3 TET3 JADE3 PANK3 PTGES SLC29A1 RNF213 FRZB ADGRG1 PPP6R3 RASSF2 CYP2U1 ETV4 PDK3 CA9 RTL5 FAM107A HMGN1 VPS41 SMAP1 SMAD5 ETS1 HYI SPSB4 BMP2K EDNRB CORO2B GCA C2CD2 FAM217B APOL3 USP46 YAP1 GALNT12 ST8SIA4 IER5 MAN2A1 FARP1 WARS2 CSGALNACT1 PCSK6 PPFIA3 TFEB CMTM6 TAGLN HOXC11 CHURC1 FBLL1 SCARA5 FASN FOSL1 GULP1 HAS2 SYNE2 SNTB1 TPK1 ABLIM3 SFXN4 POGLUT1 MYBBP1A LTBP4 YIPF6 PRKCD ELL2 NONO WSB2 HAS1 SV2A PTHLH NEGR1 SSH3 XAF1 DIO2 ABAT C1S CAPZA1 TADA3 SSTR2 SLC24A3 MIER1 SERTAD1 PTGER2 TRIQK GALNT4 POSTN BLVRB HRCT1 LRRC8D DCBLD2 DEPP1 ARL4D FERMT3 COL15A1 HSPA4 CXCL8 ERGIC2 CABLES1 BTBD10 MOB3A CLGN GDF6 OGFRL1 RAVER1 STMN1 TOB2 TASOR2 AOX1 MDFIC KIAA1614 FOXRED2 KIT MEOX1 SLFN5 VANGL1 DGAT2 TM2D1 MARCKS PPP1R16A CEP44 TNKS2 CCDC152 TXNDC5 CYP7B1 USP32 PDLIM1 PSMG1 ARL2 COL8A2 ATMIN MTIF2 EXOSC1 GYS1 BIN1 PRSS53 CPZ TWF1 PREX1 TRIM74 ANKRD29 NID1 NAGLU SPATA18 MT2A SIRT7 RAB31 PPP1R12A SFXN1 SMC6 FAAP20 CACNB2 RMND5A ACADSB NUPR1 TBC1D8 PRNP DCPH1 SNX13 CINP LSM4 NPR3 UBXN2A BBS2 ARHGAP28 RPL26 SUSD5 XCR1 HEMK2 TGFB1 MOXD1 PTGFR IMPA2 RSAD1 RUBCN TMEM134 NET1 CDKN1C C17orf58 CMTM4 TRPV2 NEDD4 PIK3C3 SLC36A1 ADM NOG SWAP70 PLPP3 RAP2B NTN4 DUSP1 MSMP MRPL28 KCNK15 CUTA KCNC4 SLC6A8 EIF4EBP3 C3orf80 PIGK UFL1 IL4R NNMT ABCB10 RNASE4 GPCPD1 GPRC5C FGF7 TIMP3 POPDC1 FAM219A ST3GAL5 NR4A1 CHSY3 CTNNB1 MLXIPL CIT CHSY1 ANKEF1 UTP14A ARFIP2 TRIM69 TNFAIP6 SCG2 EIF4EBP2 FLVCR1 PSMB8 TNIP3 GPR137C PARD6A NKIRAS1 C11orf96 CNTRL ZNRF1 IRF7 GOLT1B FKBP11 CD9 IL16 LRRC20 TSPAN15 SLC12A2 SLC71A2 CD68 CTDSPL IER3IP1 KIAA0513 LRP11 SNRNP25 URGCP-MRPS24 LYN SKP2 PFKFB4 PLXNA4 PNO1 PLIN2 SLC22A4 SH3BGRL2 RRM1 NUP43 GNA13 SSBP4 PPP1R18 PDE4B TSPAN10 SLX4 THSD7A LNPK GBP4 ADH1B ELOVL6 ANGPTL1 PRDM1 DPY19L1 TECPR2 LZIC AP1G2 MAP1LC3B R3HDM4 ZBTB37 GALC GAREM2 ZFP62 TSHZ1 NREP TRPS1 RHOD ANKIB1 ZNF397 IGFBP4 MYO5B ADAMTS14 GPR183 USP36 MTCL3 B3GALT1 KTN1 HJURP H1-4 ISG20L2 GDF11 HPSE DERA SFRP4 HSF4 G6PD SOX8 UBALD1 IL34 MKNK2 HCFC2 PDGFRA TMEM192 FBXL12 TMEM229B FAM20B CEP120 MAPKAP1 ZNF415 C5orf24 NPIPB5 CSRP1 SFXN5 TTC28 NEFM BIRC3 STX17 GLI3 SIGLEC15 CELSR3 CREB3L1 CFD CXorf38 MRGBP ATP8B4 STON2 TSHZ3 ZBTB1 TMEM200A IL33 NTN1 KLHL24 FXYD1 SLC6A17 KDELR3 GSTM3 TACR1 CNIH1 SAMD9 NDE1 FILIP1 ADIPOR1 ADAMTSL3 GOT2 UBE4A ADGRB1 CDC27 ANK3 NFIB CXCL5 TNFRSF1B FAM124A FLYWCH1 ANKRD37 EFHC1 ATXN7L3B PMVK SLC17A7 GALNT13 SLC25A38 CDR2L DHRS13 POLR1D CNNM4 RAB14 FMN2 MXI1 HIP1R STAT2 KPNA3 PTPDC1 STARD9 SLC6A9 PRKAR2A PPL PRRG1 TOMM40L GPR88 PURA CADM3 WDFY1 MTO1 C2CD4A PHTF2 IGFN1 TGFB1I1 SEMA3F SNX30 FURIN RUBCNL CCN3 PCTP PAK2 MCMBP HIC1 SEMA5A C1GALT1 DUSP3 AMDHD2 MSX1 AMT CDH13 KCNJ8 E2F7 GPX7 C4orf46 LRRN4CL SH2B3 DPYD COL6A2 RCAN1 KIRREL1 SSPN CXCL1 HDLBP HOMER2 QPCTL TAX1BP1 MYLIP RGS4 IFIT2 STK32A TBC1D7 KCNH1 MAPK10 NEK4 BRPF3 PLD1 ALS2CL NT5C3B TMEM184C STK26 GEM DCBLD1 AZIN1 TEX9 C11orf87 MACROH2A2 TXNDC15 NOL3 MRPL12 FAM117B PNMA6A BCAM CLEC3B B3GNT2 ADAMTS6 ERCC6 MIMS1 OAS1 PAAF1 RAB27B GAS7 CLCA2 RPL23 CMTR2 ZBTB47 BACE2 ZNF281 ZNF559 WNT9A BZW1 TMEM25 ANXA10 FAR2 NHSL2 SIRT1 TEF RFFL GALNT1 MTF1 BMP6 RASL10B CD81 SRPRB WDR41 MAP7D3 SH3D19 DCN NPTN NCOA3 PAMR1 LRRC15 BEND7 RUNDC3A CHN1 CWC25 MAFB RBM43 ITGA7 DUSP4 MAML1 SMAP2 CAVIN2 PPP1R26 PTPN20 TRIM14 CEP19 PODXL2 FBLN1 SLC12A8 GLT8D2 IDH1 MCHR1 LMCD1 ZNF697 MIMS2 MVB12B CEMIP DOP1B STK40 ZIC4 P4HA3 NAE1 CDKN2B FAM20A AHRR TTBK2 MANBA PDE4D LYST SLC4A4 CYCS DIPK2A TYMP ATP11C TSPAN7 UBE2Q2 HTRA4 SMOC1 CHGB ACE STARD13 AKR1C3 ABCA2 SQOR HSPA13 LIPA MYLK NCEH1 SLC48A1 HBEGF CACNA2D1 MRPS27 EIF4B HOXC6 ABHD14A-ACY1 TSLIG3A ADAMTS10 PNLIPRP3 ITGAX ACTA2 ZNF688 YWHAH ZDHHC1 PDGFRL NR4A2 UBE2E3 PRPF31 COL5A2 MEGF6 IFT27 SUSD1 RWDD4 NSUN3 CYS1 TSPAN13 CYP1B1 NSA2 RIT1 MELK SPINK1 ASAP1 UBE2D4 RMP64 NUP50 CCL2 BEX2 FLT3LG DLG5 ERLIN2 B4GALNT1 ABI3BP COX7C SLC30A1 GAS2L1 CRIPT TIGD5 GATAD1 AKR1B1 KPNB1 CAVIN1 YJU2 INSRR MX1 HMG20A EZH1 SEMA7A CDKN2A MT1G AMOTL1 CA11 FNDC4 MYH10 MAPK8IP1 LRP4 SCG5 KANK4 LAMB3 ABCC6 ABCA1 NADK MT1E NEK10 GRAMD1A PLA2G15 F3 CYB5A PDSS2 ACAT2 ETFDH CLCN4 UNG SLC25A30 TCF4 ROBO3 ADAT1 RAD54L2 PRSS12 GALNT9 WIPI1 CALHM5 MAPK8IP2 PLSCR4 ATP9A TRAK2 SEPHS2 CNPY3 ENPP5 EFNB3 ABCB5 CCNK EGLN1 SH3GLB1 HILPDA ATP1B1 ACBD3 DNAJC12 ARHGAP21 GSAP STK32C RNGTT ME2 OSTC ELAC2 PRPF40B LGALS1 SNAI1 ARFGAP3 ASNS OSGIN1 ADAM19 PDE4A HDAC3 TBX2 IGFBP7 IQCE PHACTR4 REC8 KCND2 LEPROTL1 TXNDC16 DCLK2 STX2 CD36 OSTM1 CNIH3 CYGB LYSMD4 TSPOAP1 PPM1H RAB11FIP5 RARG FZD6 NPR1 NMRK1 PTPRS GGA2 TNFSF12 PPP1R13L NDUFB5 MAP1B SCN3B RPS6KA1 TCF7L1 NKRF PID1 IFRD2 PRTFDC1 HSP90AB1 RNFT1 SVBP C8orf82 TMEM141 MAPKAPK3 MAGT1 BOK ERAP2 EIF4G3 KCP OTUD4 GBA1 ANKRD35 ATP8B2 SNX15 AMBP NAV3 BHMT2 LRIG1 GREM2 LRRFIP2 RASL12 EDIL3 PAQR7 ORC5 UBAP1 RARS2 TMCC3 CXCL6 IL21R FAM167A RIN3 ZNF32 TBC1D12 ADAM22 ABHD18 TNFRSF11B ARHGAP23 STYX EGR2 ATRAID BTC CPED1 KLHL28 OBSL1 ABCD1 PTPRJ RNASEL MT1F CYP51A1 FCHO2 PRKX RGS17 C1QTNF6 MASP1 TOMM70 CLINT1 GNA14 TCEAL7 ADAMTS4 PDZD4 OPN3 AP1G1 TBC1D3L LTAP1 SIGMAR1 SEMA3A RNF13 CTBP1 SAMD8 ZDHHC13 IFITM3 TBPL1 CYP26B1 NSF CASP7 CLMP DOCK4 DDX47 CASP1 PGM5 COG7 ACP2 ADAMTS7 PGF ALDH3A2 HNRNPH2 EBF2 CES1 DDR2 ELF4 MFHAS1 SET ITPR1 C2 GGT5 DHTKD1 KCNK3 BAMBI ZNF891 DOCK10 VWF GID4 CD46 TMUB1 GPSM3 CRIM1 TRIM16 ZNF33B CASP3 RPAIN PRKAR1A LIF IFNGR2 VASH1 RPL22 NUP160 MARF1 NRROS PDLIM3 RNF135 DCT FGL2 CACNA1G ABHD6 ICAM1 OXCT1 RAMP1 CDC42BPA FGFRL1 EOGT GABBR1 MGLL GRIA1 NFKB1 BAG3 FCHSD1 SLC1A4 NPHP4 DRAM1 CBR3 PDZD8 SDHD SCN1A SALL2 SPCS1 WBP4 NKIRAS2 FUT8 GPSM2 FOXP2 BBC3 DENND5B IGSF3 NAALADL2 EGFL8 IGSF9B GFPT1 ABHD5 TMEM132B COLEC12 SLC4A7 BAK1 RBSN SOCS2 LRRC4C QSOX1 WASL CHST2 HIPK3 SLC18B1 IFI44L PARP14 RIMS3 UNKL SDK1 LARP1 ANKRD13A TMEM100 LMOD1 RBP4 RUNX1 DUSP5 XRN2 PPTC7 COTL1 PLA2G12A IL10RB RSKR GOPC CTSK CCL5 ADK NNT RFC5 ACAN C1D CCDC82 NEU1 WNT5B RAP2C POPDC3 SGIP1 PIGO SELENON EML4 SAMD11 PARD3B OLFM1 NR0B1 BATF2 IFIT1 SEC14L5 MTCH2 PFKM ERBIN KYNU MOB3C TTC3 PYGO1 PC SLC46A3 CRISPLD1 SLC23A2 THAP12 STXBP6 AKR1B10 TRAF4 RPS11 THBS1 LUM BRD3OS NABP1 PXMP4 ZFHX3 PPP3CA IFIH1 OLFML2B TTC19 DUT PCYOX1 HEPH CCNC TNC ASAH1 MORC3 MAFF SLC9A6 SERPINI1 NMB CSMD2 ZNF575 EPS8L1 TPMT CPB1 HPCAL1 MMP3 PHKG1 ATRX SLC39A10 PROS1 B3GNT5 IDO1 MANEAL RPS23 OMD OSR2 SCO1 RAMP3 ZNF469 PPA2 CNGA3 ITGA8 VAPA CDKN2D HERC6 LAMTOR3 MTHFD2L RAB8B OSTN NCAM2 TOP1 PNCK PTPN11 ARMCX6 PAM MICB LNX1 RNF152 NEO1 FST TATDN3 CHD7 RELL1 VGF ELMO1 TBC1D2B PDCD1LG2 MMP13 EIF2AK3 TMEM41B ERFE GNPAT LACC1 ABHD14B MT1M RPS16 IL15RA GJB2 C1GALT1C1 SMAD9 THBD PAPLN TCEAL8 RTCA HSPA1A MBLAC2 ISG15 ITIH5 SLC7A8 ARPC5 IRAK2 XRCC5 C1orf56 FOXC1 TCTN3 CHM FIBP EWSR1 PIK3R3 TMED5 SLC66A3 RASSF3 RRAGD LRRC75A ITGA6 CAT ITGB3 PXK ASPN GALNT7 SCUBE3 GBP1 SMIM7 SLC6A6 TRIM21 SOS2 NEK3 SRRM3 RHOB CAPN3 ZNFX1 HADHA PEG10 CCDC159 ROR2 SIPA1L2 TM9SF3 ERCC8 CALR KHDRBS1 PAPSS1 ABCC1 SFRP1 LDHB LNPEP GJD2 LAMA3 ELOVL5 TGFA CTTNBP2 CDKL3 HMGCS1 BARX1 PLXNC1 CFHR1 CTXN1 HSD17B4 RPL22L1 PELI2 CPNE2 AGA ADAMTS2 ZNF618 NETO2 CLDN11 PTGFRN ANGPT4 RALGDS ANXA1 GABRE MMAB RORA FRMD6 ARPC4 BDNF CHST1 DPY19L3 FUCA1 LMLN KLF12 IGF2 MRPL20 KCNK1 GSTM5 RALGAPA2 NAAA PHF11 YIPF5 SLC43A1 ULBP3 RYBP GJC2 LY96 TMEM109 GSR SLC35D2 ZZZ3 NGF EGFL7 TMEM38B ANKRD52 ZFAND3 KIAA1755 PICK1 TMEM38A PAQR4 SVEP1 CLN8 OGFOD3 ADAM23 HIC2 SHE NTAN1 ALDH3B1 FBXO48 LBP PLA2G4C MAST4 ZBTB41 PSG5 SULT1A4 AP3B2 H2BC12 GMFB GJA1 GOLIM4 GDAP1 ZNF33A ASIC3 SUCLG1 SEL1L IL13RA2 MGAT5B ZNF699 GMDS IL6 NRP2 P2RX6 NPTX1 PMAIP1 KLF3 SYP CP NRXN2 AUH TMEM208 PANX2 CA5B ASB3 CNTNAP1 NES POMT2 OMA1 CYTH3 TSPAN17 MEA1 MIPOL1 PRPF38A FAM149A MRPS10 LPP EHD3 ATP5MC3 NEMP2 ZNF347 DEGS1 SLC31A1 INSIG2 RPL12 CABYR PDE8A PHGDH RPL31 IFITM1 OSBPL3 MOAP1 RXFP1 PPARGC1A CIAO2A PDP2 TET2 EREG SLC40A1 GPR137B STMN3 NFASC BTN3A2 RPL27A AKAP19 GOLGA7B KAT2B ACP6 SLC3A2 B3GAT3 ACSL4 NIPAL2 YBX3 CKS1B CEP170B UBE2D1 ZBTB7C ATP1B3 MIS18A ZNF274 PI4K2B KITLG PKD1L2 HGF SAMD4A UBR3 RNASEH2C MAGED4 INPP4B PTPRN2 IPO7 EIF3D RPL7L1 TSPAN6 RAB21 SLC33A2 SBSN TRIM29 ADA PTPRO MAP3K3 DGCR6 BTN2A2 MAPK11 CDKN3 NUDT2 FBXL7 CTBS RAB43 GLIS2 MICALL2 AKAP9 PLEKHA4 SEL1L3 MN1 LARP4 IMP3 UBE2K ANAPC13 EBF3 CPD MAP1LC3B2 SLC41A3 MX2 RBPMS2 ADPRH AGRN CD34 GEMIN5 PRRG3 TRA2A BRINP1 CD83 VWCE MCTP2 DLK1 EPOP APC NFE2L3 ARMC9 SLCO2B1 L2HGDH GCLM PLXDC2 PAQR8 FIBIN RMND5B CSDE1 CRTC3 MTMR6 TMEM132A SLC14A1 DDX49 DIXDC1 KCNB1 IFI27 FAM43A MEX3D STAM SGCB CA13 MAFG FBXO30 AKR1B15 MTMR12 SPIRE2 VASN GDI2 HYAL2 DLAT LDB2 PAPPA2 BIVM-ERCC5 LONRF3 VMO1 ARHGEF6 SLC16A14 LDAH PSPN GPATCH2L ZNHIT6 PDE1C CDS2 MEIS3 PAG1 RASD1 KLHL2 ZCCHC3 CEND1 SLC23A3 PLPP4 ENC1 CLIP3 ZSWIM9 SESN3 PDE5A AMPH IL32 LIMS2 NTRK2 TTLL11 BRSK1 GNG12 SAR1A FOXO4 SYT16 VEZT APC2 GPR153 SEMA3B BSN STK32B BAALC CACUL1 EXOSC6 B3GNT9 TSPAN11 CLCN6 DPYSL4 HS2ST1 PLAUR IGFBP2 PIANP SHMT1 FAT3 ANKRD44 ATF5 WBP1L USP51 ANGPT1 LMTK2 CCBE1 LY6G5B TREM1 RECK NDUFAF3 F2RL2 MOSPD1 VAMP1 ID2 IER3 HTR2A RAB39B UCHL1 DAXX ZNF622 C5orf15 ZC3H15 HCN2 NT5E DNAJB9 PCOLCE2 LAMP1 THRA TSPAN14 VOPP1 MAP4K4 FUBP3 HELZ2 CILK1 TRADD SLC25A51 HHIPL2 RRAS IL1RN RBM14-RBM4 MRPL15 RFX5 ARSI LGI2 MAP2K4 GXYLT1 PKDCC ZC4H2 RGS11 PPP1R14C KIAA0232 CPLX1 LRFN4 EEPD1 KCNAB1 ADAM12 CNTNAP4 ZFPM2 BEST1 CEBPA PKIA SMOX PTPN18 TMEM87B PLEKHG4 S1PR2 RPS27L AKR1C2 GCNT3 FDXR AGT AP2B1 TPM2 LGALS3BP LAYN CYP4F11 ZNF423 NBEAL2 TP53INP1 WDR26 GREB1 AMD1 EBP CD58 STT3B SYNPO ZNF672 SLC35F5 SPIRE1 HSPA1B NGEF SLC36A4 SLC17A5 THBS2 PLEKHN1 AGO4 SRD5A1 SHANK3 CHMP1B TP63 SLC10A3 RFX8 ACLY GLRX5 MSMO1 COL5A3 DGKA ST6GALNAC2 RO60 NTM SYT7 QTRT2 NF1 NTRK1 ALDH5A1 VSTM2L SLC22A23 DTX3L FADS3 DELE1 KLF11 IFI6 CELSR1 PIR RELN CUL2 DYRK2 LVRN GNG7 TLE2 PENK RAB3IL1 SLC39A11 STXBP5 BFAR PMP22 RSPO2 USP25 ZNF592 MIEF1 TTLL7 EDNRA PLXDC1 PRELID3B BET1 TLR5 MREG POLR1B CERS6 ANTXR1 COMMD3-BMI1 ZC3H4 ANXA4 APAF1 KLHL13 MGST2 GPRIN1 RNF141 UEVLD PTGR1 LRRC3 MAOB G3BP2 NHLRC3 ICMT ADTRP DNAJC8 PTX3 CNDP2 DERL1 ADAMTS5 ARNT2 TRAPPC6B TARS2 PLEKHA6 CIMAP1B RAB28 AGFG2 JCAD IL11RA CDCA7L MAMDC2 SYNCRIP MYOM1 CHRNA3 PARP6 RSPH3 DOK5 ENTPD7 NOMO3 ASPA PPARA ID1 LHFPL2 GPRASP1 C1QTNF5 ALCAM NUCKS1 MYADM ZNF273 ADGRL4 IAH1 EEF1A1 FBN1 LRRK2 LRRC2 MAP3K11 TOMM20 FGF13 TSC22D2 ARHGAP22 ISM1 PAFAH1B2 EPDR1 EIF5B SDHC B4GAT1 IPPK FAM171B STEAP2 ZNF219 FAM177A1 BAHCC1 GPHN TNFRSF19 PGD ITGA11 TAP2 CPNE8 ZNF680 TGFB2 GTF2E2 STAM2 SEPTIN11 NEDD4L LAMA2 ESCO1 WNT5A DONSON MYH11 FNTB SLC25A46 NCK2 TMEM107 TGM2 ADAM33 H6PD CDK6 RIPOR2 SLC16A7 CARHSP1 MICA RNF144A OLFM2 MRPS35 FER1L6 ALDH1A2 STMN2 TMX3 SOX5 APLN PALMD HS3ST3B1 IFT122 ZNF300 TARBP1 MIB1 TMEM254 NRBP2 DENND1B VPS37C MRPS7 KCNJ6 EVI2A S100A11 ARL6IP6 PKN1 FER FANCC CPE PVR PYROXD2 SLC8A1 FZD8 WFS1 RPS24 CMPK2 PPP6C CYP4V2 SLC25A20 DIRAS2 PHKA1 ZNF385A BMERB1 CRIP1 GALNT15 ASL CARD10 DCTN4 ARNT HMGXB4 PRPSAP2 ARIH1 REST ITGB1 EBF1 MFSD11 DYNC2H1 DUSP7 PCDHB5 ENPP2 PALM SERPINA3 CEBPG PHF19 NPTX2 PCDH12 KIF3B MAPK9 RADIL SYDE1 NFIA KCNIP3 FAM131A COL4A1 PTGER4 GPX3 MYO15B MAPK8IP3 PHLDB1 CLU EMC1 PAQR5 SRXN1 DPCD ETS2 PCSK1 HAT1 CDO1 SLC35B4 MNT FZD4 MSL3B OASL CHST3 INSYN1 HERC3 TRAF1 MTRF1L RIDA ZNF462 TRIM47 UNC13A ADAMTSL4 L1CAM ATP11A SGCD CEP135 DIRAS3 GLRB LYRM2 MAP3K14 SNX4 SCARA3 TMEM170B SHISAL1 PIM1 DSTYK A2M KIAA0408 KCNJ15 VPS37A TRAF3IP2 OSR1 TMEM176A HACD2 PLCL2 ADCY8 CCDC47 GAPVD1 PPIG THOC7 TNFSF18 EDEM3 TOMM34 CYB5R4 INA RNF185 LRRK1 PRG4 BCAT1 TMEM151A KLF2 TGOLN2 AGL TRIM7 IQSEC1 UNC45A UBTD2 PDGFD PRX LINGO1 ACTB PITPNC1 TNFSF15 PMPCB FRMD4B IGF2BP3 NOP14 ADCY9 HES4 ABCA13 GMNN CLCN5 MTMR2 ATXN1L XIAP HIF1A PEX13 FTL CYB561 ZNRF2 FAM53B SLC26A2 NRAS ENDOV DPY19L4 DCPS SLC35A1 ADAMTS3 SRF FBXO9 TMEM205 MED20 LOXL4 BHLHE40 CCDC149 ARL5A ELOVL4 SLC7A11 DIRAS1 FBLIM1 HSPA4L MMP11 MCF2L AQP7 TMEM117 PLPP1 NDP JARID2 RSRC1 TMEM106C MMP24 ZNF268 ARHGAP33 PITPNB ABCA6 COL6A1 SEMA4B ABCB7 GDNF C6orf120 INKA2 RNF144B FAM168A BLMH CBX7 LTN1 EGR1 CRYBG1 CKB NOSTRIN SPECC1 CNPY2 PLIN4 ARL9 C1QL1 RNPEPL1 NCS1 FNIP2 STOML2 RPL24 GFRA1 CBS ZSCAN29 GPRIN3 NIP7 C17orf107 NSL1 CCDC112 ADAMTSL5 FAT4 EXTL2 BNIP3L ACAP3 ANKRD65 SCN8A STRADB CCNDBP1 PPARG IL18R1 UBXN2B LIMCH1 RCAN3 GLO1 DCHS1 CDS1 TBX3 LLGL1 PDP1 RPL7A SGPL1 SPTA1 SNN PAFAH1B3 CDC34 EZR MRPL35 LMNB1 FADS2 DGAT1 TCEAL1 TRIM26 TNFSF12-TNFSF13 LIFR CARS1 PCDH9 ARID5A TMTC1 CXCL2 MKS1 MMP17 PLPPR4 NR4A3 SNX18 KCTD9 RASA2 SELENOP NEFL RIN2 BACE1 BTG2 PAPPA FNDC3A TRAP1 TMEM245 CNEP1R1 BLOC1S5 EGF HLTF FAM120B HSPE1-MOB4 VPS26C S100PBP LRRC17 SPCS3 SLC2A13 LAMA5 RSAD2 TNXB SPA17 KLF8 TGM5 SLC6A2 TMEM171 DDX60 ANKRD28 HDAC6 DSEL RETREG2 KLHL8 FOCAD HLF HSD17B14 XYLT1 LRRTM2 OTUD7A PRKAR2B MT1X CEP164 KLF13 TENT5A DISP2 ARHGAP42 RTN2 COL3A1 PSTPIP1 NDUFA7 DOCK5 SLC2A1 SSR3 NMNAT2 NFATC2IP WASF1 NDRG3 PRKACB ARHGEF37 COQ10B FERMT2 SNX21 HIPK2 APOD SPTY2D1 KCNN4 ADAMTS1 RGS16 YWHAZ BDKRB1 FAM180B AGPAT5 EEF2K COL13A1 ACSL5 STC1 LAMP2 ECHS1 LOX YWHAE FMNL1 BMPER PGM3 CFH ESPL1 TNFSF13B FEM1C IMPDH1 CD164 CCN5 BARD1 PPIF LITAF PLEKHM2 TVP23B
